Paper: PMC5940770 (part 10 of 49)
Gene lists read by software from the paper's tables and supplementary files (Rummagene). Names were converted to human gene symbols, whatever the organism studied; row order is not kept.

Column: 41598_2018_25357_MOESM4_ESM.xlsx-Pathway_database-Unnamed_23
Caption: we queried the induced DE genes in the MSigDB database32. Nine of the top 1**5**  Supplementary table 5
Genes (1223): GNG10 PGF PAM VPS9D1 CD4 ANGPTL2 APOA5 SLA2 GTF2H2 SRCAP CETN3 BCL3 DOCK4 ORC2 MPST IFNL1 CLDN1 ABCF2 IL9 NADSYN1 EIF3J LONP2 ITPA DNM2 DERL2 PRIM2 RPS6KA3 VEGFA SPRY2 IL7 PAK2 TBXAS1 HUWE1 HOOK3 CDKN1C KCNA10 NLRC4 DEFB119 IL5RA TRAF2 POLD3 SLC5A6 MPV17 PLA2G2F RNF217 AHR MNX1 ATF5 CACNA1E NFATC3 POLD4 ALDH5A1 SERPINE1 CSNK2A1 MAP3K7 KERA SOCS2 FGF5 DOCK9 ECPAS VCL HES5 KCNJ12 KRAS MYOD1 ANXA9 TRPC1 ARF6 RAPGEF2 NELFCD CPT1C F11R NOD2 C4BPB RDH11 CPLX2 RASGRP2 ARSG SPRTN FPGS FZD6 AGRN KHSRP UBE2D2 MAP2K1 SERPINC1 ELL MUC20 PDIA3 CCL25 ARHGAP5 BLNK SCLY RPL14 STRN4 HADHB ATP5PO INSR STX5 ERCC2 AP1G1 HSPG2 IRS4 HSPD1 SLC9A5 EDC4 CREB5 RNF144B URI1 HEYL TOPORS CCL19 IL12RB2 CREB3L3 SSRP1 FCER2 YWHAB PYCR1 NARF NUP37 HSD3B1 FXN H2BC11 FIGNL1 CTPS2 ETNK2 CDC27 OPA1 SC5D ARHGDIA GZMB DCTN2 AP2M1 MAPT CXCL8 FN1 OXA1L EIF3A GHRL GRAP DRD2 HS6ST3 IFNA16 FKBP1A DFFA CIRSR HSD11B2 AMOT ADRB2 GALNTL5 HLA-DRB3 MGST3 ADIPOR2 EIF2B1 FGD1 DGKD PAK1 BMPR1A SDC2 HADHA RCC1 KNL1 NCOR2 FBXL3 MAPK1 SERPINA7 MED10 RPA4 RHOG BRCA1 JAK3 CCL14 CHRM2 FLNA SLC22A11 FOXC2 PIGV CCL28 GCNT2 RAPGEF6 IL10 ARHGAP29 ATP6V0A4 NR5A2 SLC6A7 ALMS1 SRRM1 B3GNT4 HGD PRKAR1A SERPINI2 PGLYRP4 LEFTY2 PSMB2 TACR3 GADD45A ALG2 AZU1 CDK8 INTS6 SKI RASGRF2 CSF2RB CDKN1A MYT1 NQO1 CA14 ABCC8 TBL1X PPT1 RAC3 SHC1 IFNA7 PSMA4 CRKL IRAK4 MAP3K5 B3GNT8 GALR3 TGFA APH1A GLI3 DUSP4 KCNJ4 SHROOM3 LDHB ABCC9 CAMK2G H2AC14 COX4I1 CTSH PNPLA8 NSD1 ACADSB ARHGDIG KYAT1 ERBB4 CD9 SLC6A20 APP VAV1 PSME3 DNM1 MAOB ARID4A CD74 PRKCQ BMPR2 MAP3K10 FHL3 MTFMT SORBS3 IFNA17 CHST4 ANOS1 SPTA1 LYN CCNE2 TAF1 FCGR2B RAD51AP1 SUPT16H PPM1G ATP7B STAT2 LRRC4C PRKAR1B SLC5A1 HGFAC SART1 ADRA2A CFLAR ADAM17 CDIP1 PSMB8 APOA2 YWHAH GLI2 HS3ST6 CD37 SLIT2 LDHD RELA PRLR DCLK1 TIPIN FRS2 HAND1 NUP93 APAF1 RPA2 GMFG CYCS TOP1 LCMT2 GRIN1 ATF4 B4GALT2 IL5 PPARGC1A HLA-DQB1 PRIM1 CUL1 TGS1 GPX1 NUFIP1 CDKN2B PRKDC IVNS1ABP CCL2 ANGPTL3 SLC4A4 KPNA3 MCM2 CCNA1 KRT1 RHOA APOA1 GSTA4 CDHR5 DNAJB11 H2BC12 NFKBIA SUPV3L1 BAAT KCNJ10 CCL23 PDIA6 GMPPB CACNA2D3 DUSP8 RPL21 ALX1 CITED2 FGF6 MBNL1 CRHR1 B4GALT5 ATP6V0A1 DTX2 NEU4 PCK2 PCYT2 CASP9 ARFGAP3 DPM2 RBL1 NOTCH4 METAP1 FGFR1OP2 ARL4D BMP2 GLRA1 RPS6 NUP42 COL11A1 GNAS CCND1 IKBKG MRPL51 NCK1 NBN PIGG LAMP2 ITSN1 IL1A ISOC1 PCNP GNG8 OSTF1 PODXL2 ATG3 FCGR1A GSK3B HNRNPA2B1 CCNA2 ADRM1 SIRT2 MAML2 KCNJ14 MMP9 APIP S1PR1 TNFSF13 BRAF CACNA2D4 TAF12 CUL2 EBI3 TBX5 SYN3 LDHAL6B OVGP1 POLR2G RPS6KB1 PITPNC1 ADRA1D SNRPG DBT BCL2L10 LAMC1 KCNA1 TRAPPC10 CHRNB1 TKTL1 PIGT CLDN15 STX4 TAF1L DDAH2 DIABLO INHBB BCAT1 SFTPD BNIP2 EID1 NCR1 CHRNE TPM2 E2F2 DEFB108B MDK INPP4A FOXO4 GALNT7 DUSP10 CDC37 PRKCB PI4K2A SPACA3 KCNA3 PIK3R1 CDK3 POLH ELF4 TRA GLCE IL6R LUM DDX23 CALCB ATP1A3 ADH6 MAN1A1 ASIC2 CXXC1 UBE4A HLA-DRB1 SELENOS CDKN2C SFN GALNT6 CHUK ELOVL6 EIF4G2 PLA2G2A FCER1G EIF3F IGF2R OPRK1 AR KRT18 ERCC1 PRELP DCTN6 MTRF1 CLDN12 SLC3A1 BGN TPM3 IMPDH1 SNRPD1 ACTA1 RASSF9 PSMC1 TBL1XR1 AMFR CYP2D6 CDH5 ARSH CALCA LDLRAP1 GNAI3 RPL13A EDIL3 NDUFA9 BCL2L1 GLUL SREBF1 BACE1 ASGR1 SDHD AQP5 SPRR2A COL6A6 CCL8 IL6 PI4KA EIF4A3 ST6GALNAC2 ANG CASR BNIP1 SPCS3 F2 SLC1A4 MDM2 MAPK8 GNG3 RAF1 FST BPTF GPAT4 PTPN14 TUBB6 MTOR PSMB7 AGTR1 GEMIN7 GAS2 ERCC3 IL18R1 CCL3 UBE2D3 APOL3 ARHGEF2 EEF1D PMF1 SMG1 ERBB2 RAD54B FIS1 JUP MAP3K2 CHRNA5 RASA1 ARTN GUCA1B MAP3K14 SLC22A15 CTCF CDCA5 GSTZ1 C3AR1 GABRG2 PSMB5 AP4M1 ADAM29 SGK2 ZACN LDB1 PPOX PPP2CA KAT2A UBTF PDHB LCK ATP6V1G1 BRSK2 GMIP COL25A1 CLCN4 FLI1 GRIN2B BRCA2 CENPK CACNG4 FGF13 POLR3GL NRXN1 KDELR3 NOX4 MYL2 GUCY1A2 MED4 ACAD11 SPTBN4 RAC1 TUBB2A TRIM15 EPGN TAF1A PDPK1 YBX3 NIFK MFAP5 GNGT2 CHRM3 CCR3 IGF2 PPP6C KL CALCR COL7A1 PLA2G2E PCDHB16 PARD6A ALDOA CDKN1B SRGN LMNB1 KPNB1 NRG2 HRH3 RAD21 CACNG3 PPP2R5E MYL6B PSMB3 PGAM1 HDAC5 PSEN1 UGT2B17 APOA4 ACER3 ATP4A PLCG2 CCL11 ATP1B3 PFKFB1 SMAD3 GXYLT1 FGF18 GTF2H3 MEF2A HDAC7 EPAS1 SNAPC3 TNF LPL GTF2H4 RNASE8 HIPK3 NUDT12 CDC26 ATXN3 ATRIP TSSK4 GEMIN8 H2AC7 NEU3 MSH6 AHSG AVPR2 IKBKB ITGB2 CCNO LDHA INHBA YWHAE GAB1 IL21 TREX2 AXIN1 MRPS24 ATP2A2 ABCC1 POLA1 TRIB3 CLDN7 HSD17B11 PROS1 QDPR MYO6 CCL4 KIF1B CLDN17 UBE2C MAP3K11 EFNB1 APOC2 BAIAP3 FGF20 CAB39 PREB IRF7 MED14 SOD1 AGPAT2 GNPNAT1 BUD31 SLC38A1 GLRA2 NF2 CAMK2B BDKRB2 CDC42BPB PSMB4 CCT6B CENPF SLC5A7 AGO1 CDC7 COL4A4 SLC8A1 CHRNA2 POLB RAN HNRNPA0 NCOA1 GOT2 PRKACA OPN4 SOS1 HEXIM1 SUV39H2 KIF4A PSMA2 NEK2 H2BC15 YOD1 CYP19A1 GYS2 ALB FMO2 AKR1C1 PSMD6 CCN2 GPD1 CYP2C19 BIRC5 CREB3 SRI ATP2B3 CDC42EP2 CLDN8 THY1 DAO PPARA KLC3 ADCY7 VARS1 GLS2 CAPG CD1D RXRA PKM CPS1 GGT1 FGFR4 TMED9 ST8SIA2 CD40 GNA12 SLC3A2 ERCC8 C5AR1 POLR3C H2AC8 DPM3 EDEM1 UNC5C MAP3K6 CECR2 AIFM1 FGD4 ARHGAP4 KNG1 PLCG1 CERT1 CCL18 PGD ATP1B2 TCHP ROBO2 ELP3 EZR PCNA CCL5 CEBPG LIMK1 TNFAIP3 NUP214 SLC1A5 GNAQ PAIP2 ANXA1 GNAZ NR2E3 PRMT5 POLD1 TRPC3 ELANE POLR2A SET ARFIP1 VAMP7 SCYL3 XRCC4 CFP FPR2 BUB1 KRT19 APLNR IL18 HMGB2 NXT1 RBM8A PRKCA ATP6V1H AVPR1A CALM1 STAT3 MDFI LATS2 GTF2A2 STEAP3 ASB7 MDFIC CALCRL CTSD PPP3CA CTBP1 CHRNA1 LARS2 E2F1 COL5A1 ARPC4 EGF HTRA2 PDE3A FOSL1 PIGK ATG4A MMP8 FGD3 SQOR LHB ZFP36 FECH FEN1 EIF2B5 HDAC9 GRIN2A XRCC6 SMPD4 RPS6KA2 CBL CCR5 EIF3G HTATIP2 RUVBL2 TOMM34 DHX38 CDH6 POLR3K RPL26 RAC2 EP300 RAE1 STAT5A CD55 MAPK3 SOCS1 UHMK1 CEP290 CACNB4 GNG7 MED27 YKT6 ADAMTS9 SLC34A3 PTK2 GNA15 FCN1 CYP1A1 C8G RASGRP4 MAPK14 IL4 PSMC5 MYOM2 RPAIN PNKP AQP2 UGT1A1 XPA ME1 LBR ACTN3 COL5A2 RGS9 MCM8 TGFBR3 RPS12 CLDN2 APCS KMO CALM3 SIGIRR RPP30 REV1 APOL1 POLR2F DSN1 KIF11 SP1 GNGT1 PLA2G4B CFHR3 CYC1 GNAT1 TGFB1 CTSS CP EIF4E2 CDK1 CYP26B1 TTN CLASP1 STAB2 AKR1C3 HTR1B CDKN2AIP GHRH SLC41A2 JAK1 NKX2-5 EIF4G1 SLC7A10 CSGALNACT1 CCND3 DNM1L CENPA ARPC5 PSMA6 CASP2 HLA-DRA CDC42 IL25 IRAK2 GGT5 SLC7A1 TAMM41 NF1 VDAC1 GRB2 BRSK1 CACNB2 XRN2 OPHN1 CNOT12 CLOCK BAX ADRA2C ADCYAP1 WASL HLA-DRB4 MDGA1 NFATC1 ANGPTL4 SRF MYLK DCK ARHGEF9 GAD1 ALAS2 NDST2 KCNJ3 HPRT1 BUB1B UBE2E1 UBE2D1 PPP2R1B BBC3 PLK1 NUP50 IFNK RGMA RXRG NUP85 BCL6 ACVR1 BCS1L CYP2C8 TRADD KCNG2 DST CYP39A1 ALG12 MYO1C TP53 PIGY WEE1 FGF4 HSPA5 SF3A1 ARHGEF11 COL27A1 TAB1 KGD4 XYLT2 PRF1 CHST12 PXN TGFBR2 PLOD1 ATP5PD POMC SMAD4 MCTP2 G6PC2 CACNG5 SLC29A2 AIFM2 SUMO3 INHA AP2A1 CSH1 TARBP2 DGKH VWF COX6A1 SNCAIP ACP2 EIF4H OR10H1 CYP2C9 SH3BP5 EGFR GJB7 CTNNB1 PIK3CA TAB3 TACR2 SHH MSRA MAPK11 CD28 DDX11 JUN CDH15 MYD88 RAD52 KLB STAP1 CX3CL1 APOE TLR7 DYRK2 IFNA4 H2BC5 CIAO3 CCND2 CASP6 FGFR1 CYBA MALT1 TLR9 ATP2C2 KCNG1 RNF14 CENPP ERO1A DAZAP1 WWOX PIK3R3 LGALS7 GNG2 ECSIT SLC40A1 PLA2G3 NLRP12 SLC1A6 IFNA14 CAPN6 NUP160 GNA13 HCK NCF1 SPHK1 GALC HRAS GP1BA GOLGA3 GAGE1 ATF6 CLRN1 ALDOC ALOX15 PRC1 CTDP1 CELA2B POLR2D EIF2B2 IL2RB BMAL1 RPE VPS37B CHMP4B AP2S1 RGS12 FANCG SNRPN PRKAR2B HLA-C HPGD NUP54 CHD2 ARSK UGT2B11 TNNT2 TENM1 BCL2A1 CEL GINS2 KAT2B UPB1 TRDMT1 MAPKAP1 GLB1 LY96 ENO1 ARID5B CELF4 CNTRL MAP3K3 FOXP3 PSMB6 BFSP2 ARSB PFKM PIGW CBLC TRB SGMS2 CHRM5 PIK3CG MAPK10 HDAC10 SLC10A2 SYTL4 PAX6 DNAJC8 SULT1A4 SLC25A13 PTEN HTR3A NANOG PDE6G PPARG NDUFS4 FBXO22 FBXL2 PCDH15 GTF2F1 UTS2 DPYS MYH6 PSMA3 TLR8 POU4F1 GOPC DAD1 CDH13 CAMKK2 NSUN2 POLR2L GRHPR NUP62 SMARCD3 POLR2E AMPD1 TK1 F9 DAXX GSTM4 MAPKAPK2 KCNAB3 ATP7A MCM3AP BIRC6 HK3 DSP IL13 CARD8 ASPH HDAC8 CNTN4 TYK2 CPT1A UBE2V2 SYK GNAI1 CDC42BPA SCNN1A FTH1 AOC3 GCDH ENO2 CACNB1 ATP2A1 XPO1 CACNB3 ATP5IF1 PI4KB TSC1 HSP90B1 PIGC UQCRB HSD3B2 RYR1 MRC2 IFNA2 TNFSF14 UBA52 PSMA1 OCRL MYH9 PRKACG NPAS2 HLA-DQA1 IP6K3 LASP1 PRKACB ORAI1 C2 ATP6V1E1 FOXO3 MEF2D MGST2 HMGA1 TNFRSF1A

Column: 41598_2018_25357_MOESM4_ESM.xlsx-Pathway_database-Unnamed_24
Caption: we queried the induced DE genes in the MSigDB database32. Nine of the top 1**5**  Supplementary table 5
Genes (1187): EDEM1 IL6ST POLR2E CDY1 OXTR ARHGAP30 ASIC1 PSMA5 DTX4 CCL20 TJP2 HSPG2 HHIP GOLGB1 ATP6V0A2 PLA2G15 CDK6 RPS27A B3GNT7 GCLC OTX2 SYCP3 ADRB1 COPS5 MED30 CCL15 RAD54B PIF1 TRIP6 DRD1 TBP ARG1 BRAF DTNBP1 AIFM2 SRC GALNTL6 CHRNA6 SRSF1 SLU7 CYP2C9 PFKP ZNF675 RPP30 HSP90B1 ADPRH SLC4A1 CIDEA CASP3 KAT5 APOE CDC37 SPHK1 CDK5 H2BC5 CSF2 BCL10 CACNG8 PSEN1 BRCA1 IFNA21 PYCARD SLC1A7 GLMN DUSP9 ARRB1 PIKFYVE COL4A6 PF4 NCF2 DEFB121 NDST3 CHMP4C PIK3R2 TRAF6 GALNT7 KALRN ALG5 PSMB4 OSTF1 H3C14 MNAT1 RILP CYBRD1 CAPN9 UGT2B15 PIGA DBNL PRM1 GRIN2B IKBKG PIK3R5 IFNA8 AKR1C2 CENPL CYTH1 RPAIN VPS37C UBE2N KCNA2 EIF4H RPL26L1 GLUD2 NR2F1 MAML3 RPIA PRPF6 POLR3H SOD1 EIF2S3 PTPA EPS15 ALK SPTBN5 CDK5R1 VAV2 DERL1 LCK NEXN CCS SIRPG LCAT HLA-DQA2 IL6R MYL6 RUNX2 FARP2 DNM2 SOCS3 THBS4 ATG4A IL2RG SUV39H2 CYP1A1 FAM107A COMP NNT HDAC3 POLD2 SSBP1 STAT5B RPS6KA4 XIAP CCT8L2 NSUN2 ATF6 JAK2 HLA-A PEMT PITRM1 MAPK1 RPL14 POM121 SUOX IGF1 WIPF1 LAMTOR5 XRCC5 CD247 EDNRA EHD1 CAMKK2 ARFIP1 PIGW ATP6V1G2 PRKAR2A PIGO ANGPTL3 MYC ZNF473 MAPT PICK1 APC SCNN1B ROCK2 CDKN2B CD44 LEMD3 FGFR4 CDK1 INHBB CCR4 BPGM PRG3 RPS6KA1 PPIA GTF3C1 CHD3 POSTN NUP54 MYD88 RB1 CACNG6 LDHB MRPL32 NFATC1 POLR2G AQP5 PDE9A FPGS MRPS28 BAX CPT1B SGPL1 PLA2G4A SAE1 EMG1 TSC1 DUSP12 AVPR1B RIC8B SLC5A7 REPIN1 CA2 NLRP3 ITK PNP CDKN1A TP53 GAGE8 SLC27A2 HTR1D BMP4 PFKFB2 CD40LG CDK13 UBA52 FGD4 CALM2 CANT1 GAS1 RAB14 CTCF PTPRC NRG4 B4GALT6 AKR1C4 LYN CLDN8 ARNT NRG3 HAL CIRBP BCL2L11 AQP6 GINS4 ATP23 AVP FPR1 PTEN ATN1 DDOST MEF2A ATF4 DCBLD2 MTMR3 FUT1 DDX39A NRP1 ARID1A ALG2 TGFB2 SPRR2B GLIS1 CACNB4 KCNJ4 CLCN3 TAF1L EIF4EBP1 TFCP2L1 DDIT3 UQCRC1 AREG CEP250 MAP3K2 H2AC8 ENO3 STAM CBL CALU ARAP1 FCGR1A POLE NUP214 VAMP8 GRB2 MYOD1 TAF2 AEBP1 AIFM1 SMAD3 CENPE SLC1A6 OPRK1 CDC42BPB HNRNPA3 DLD SST BOLL CHST13 MAPK12 ME1 ARPC5L APOA5 RXRB PTPN18 TBXA2R ACP5 DFFB SLCO1A2 TAOK2 GRK1 F13A1 POLR2F ARPC5 NASP FGF3 ADSS2 IL13RA1 CCL3 CENPQ PTH BAD MYO9B TGS1 CCL13 RND1 KLC4 GPI CLDN20 MCM3AP GTF2F2 FGF2 CSH1 APOB GNG8 NCOA3 HCRT CD3E SQLE PSMA3 MAPK8 LAT2 HEXIM1 SNAP25 BMPR1B CTBP2 ADH7 HMGA2 SLC1A5 EFNB2 CBX1 COL5A2 GSN MAPKAPK3 KHSRP E2F3 PSMB9 EIF4A2 ORC1 KCNJ15 CALR UBE2D3 AFAP1L2 STAT5A UBE2T PLCG2 CXCR2 OPHN1 RHOT1 MSMO1 GNAQ CCNE1 POLR2B CCL22 CASP8AP2 PIGX PGLS ATF7 SUCLA2 GNAI1 NEFL HPD B3GALNT1 TAF13 GUCY1A1 DPM3 COL27A1 SLC7A10 POLR2H FOXP3 ZFP36 ATP2A3 PRKCA SOS2 CREB3L4 CYP2C8 GNGT1 NECAP2 COIL IFNA5 SKIC2 PARD3 ATP7A GPD2 HLA-DRB4 GJA1 PCDHB2 CACNG1 KCNH1 MAN1A2 CD2AP SF3A2 TCHP MRTFB FGF5 SYT1 CBY1 PLOD2 GNG3 RASA1 ERCC1 SUN2 FAP PI4KA CDK2 UPP1 RCC1 EREG ADCYAP1 PHLPP1 AP1M1 ZW10 CHRM5 GXYLT2 NUP43 TMEM8B BORCS8-MEF2B ST8SIA3 HELLS COX4I2 MALT1 ELOVL7 DRD3 INHA SDC3 SRD5A1 SULT1C2 IL3 FLNA RBL1 NQO2 KCNJ5 MMP9 CALCB SLAMF1 SLC43A1 PRKACB HCCS CTF1 COL6A1 TACC2 ASAH1 TRIAP1 GRIN2C ZFP36L1 GLRX2 HLA-DRB1 FRS3 FCN2 NEK2 CCL16 GNG11 PSMA1 KIF23 UBE2E1 KCNJ12 NOG MYO6 HDAC7 BRSK2 FBXO5 YWHAH LUM TPM3 LCT GNA14 CLN3 RPS6KA3 MAP3K9 CYP7B1 MYO5A CFI TAF1 NR1D1 ABCD1 ST3GAL3 FAM153A GABRG3 AHSG AMPD2 PRMT7 CEP41 CALCRL GTF2B TNXB CCL19 BNIP3 SHC1 CLDN18 AVPR1A NCK2 PLA2G2D UBE4B DAO SLC5A2 AP2A2 MAP3K4 CDH13 KLHDC3 GALNT8 KLK1 IMPDH2 BDKRB1 PSMB5 CELA3A NF2 NFATC4 ERLIN1 THRA S100A7 TNFSF13 TK2 RNF217 BMP2 ATP4A CHMP1A MLYCD STX11 C2 FZD7 LDHC NDUFA12 RNPS1 VDAC2 HLA-DRB3 IL17F GRAP2 FBXO7 NME1 GEMIN8 HRAS CDC42BPG ARHGAP5 GNPAT DEFB110 KCNG2 CD1D SFTPD SLC7A11 BNIP1 TPM1 AIFM3 BRS3 AZU1 IKBKB TCF7 SPINK5 MDM2 CCND2 JMY TNFRSF1A DDO IFNA16 CTSF OR10H2 POLD1 NLRP2 P2RY1 SERPING1 PLA2G4C SLC8A1 PIK3CG DUSP5 ERCC2 POLI FANCA DYNC1H1 MT-ND1 IFNA17 TUBB2B SLC22A16 SOCS5 GGT5 OPLAH RAF1 RELA CDC34 MRPL52 CADM1 CDKN2AIP CREB3L1 DARS1 RYR2 NEK11 ABCC9 DOP1A UBE2D1 SPTB LGALS8 SRPRA NRG1 DAZL HPS1 CYSLTR1 CCKAR APOA1 NGF NDUFAB1 VAMP3 P2RX1 MAPK11 CREBBP MYL2 GUCA1C TPM4 INS ARL4D DST CACNA2D4 ACTR1A HTR1A HDAC9 JUN SAR1B PRKAR1A MYOG CCL8 PLCE1 ADM PSMB3 FYN CRHR2 PDX1 MED11 LRAT FTL DTX1 ATF5 BCKDHA ADGRB1 PAK1 ADRB3 MAGEE1 RGMB AP4S1 MLST8 STX5 FGF6 SNCAIP KMO CDH7 ACVR1 FGF7 VCL PPP2CB RPP38 TNF RAN CBFB CYP2D6 ALDH18A1 ATP1A4 CHRNB3 NDUFS5 CLDN10 CD24 ATP1B3 DHX8 TKTL1 STAT1 NSD1 AMPH BNC1 FBXL6 GNG4 ALOX5AP NAMPT EFTUD2 NARS1 ZFYVE16 MARK4 ERC1 TBL1XR1 CYCS SPTA1 GNAI2 COL4A5 INTS7 C3AR1 LONP2 ITSN2 MGP SPCS1 PSMB7 RBPJ SOS1 CCND3 CACNB2 FGF22 ELK3 COX5A DNAJB9 PSMA7 GSK3A ERF GSTA5 BMP6 NOD1 BCL2L1 PROZ EIF4G3 SLC2A4 H2BC17 DCN KL ARSI GRSF1 PITPNM1 ASF1A ASB8 PLA1A KCNJ14 MXI1 SLC38A2 CAMK2D FGFR1 FKTN MAOA IFNA2 H2BC1 ELMO1 EGFR PHGDH PSMB6 CHRNA3 SNAPC4 ABCC10 CLDN9 FPR3 LMAN1 CACNB3 ATP7B CCL5 B3GNT2 CLOCK IPO5 HAND2 BRCC3 ALOX12 MGST3 CDKN1B EIF2B3 UGT2B28 ARID5A SRD5A2 SOCS1 TSC2 KCNIP2 GM2A CYP1A2 EIF3H SERPINB10 H6PD ACADVL CSNK2A2 APOL3 IL1B SLC9A3 RPL22 PAK2 UBB TRAF3 ATP6V1E2 MUTYH PTPN1 GSK3B GSTZ1 AGO1 PRKACG SLC6A3 ERCC4 POLD4 ACADM GLRA2 NFATC2 CNTRL PPP2CA AMIGO1 MYOT ITPR2 ARHGAP35 TRAF2 TAB1 GMFB AP2S1 DGKE PVR IFNL1 NOL6 TRB ABCG1 ZNF146 WARS1 RAE1 APBB1 HAAO PAIP2 SMARCD3 TNRC6A METAP1D MADD TFDP1 KRAS MYO16 SPDL1 HLA-DRB5 IL4 CHUK FGD5 APIP RBMS1 PAFAH2 LAT PCMT1 ANGPTL4 PPM1M H2BC12 ATP6V1B1 KNG1 CHIA CHRNA7 HDAC11 CTSK GP1BA CLCF1 COX6B1 MYH7 LDHAL6A CNGA1 ATP8A2 ACHE BCL2 DCTD WASF1 RPL15 TYK2 ATF1 RAD50 FOXO4 C5AR1 CD8B CSGALNACT2 GHRL FN1 DMC1 TCIRG1 ATOX1 CPT2 ARFRP1 IL27 NFS1 PRIM2 ALS2 COL8A1 XPC SKIL ATP2A1 PDC FGFR2 PPP2R1A HAT1 BBOX1 MAVS FRS2 KIF13B XPO5 ARL1 KCNB2 BCL2L10 IGFBP1 FCGR3A CYBB AURKA CDKN2D PRKAA1 IL7 CACNB1 SNRPD2 CYP2E1 RHOA TACR3 KNTC1 C9 GTF2H4 MTERF1 ERCC3 RIPK2 PLA2G2F MAP2K1 SIRT2 SEPHS1 IL12A DPYSL2 LGMN IL2 MTTP CDKN1C EPC1 IL13RA2 MS4A2 AVIL CX3CL1 PIGY IL6 RPA3 HEMK1 PTK2 TESC CXCL8 NFKBIA ATP4B GAD2 CCL7 CDC16 CAB39L PGAM2 PLCG1 APOA4 TLR8 LST1 PSMA2 RGCC ANXA1 SMAD4 FOXN3 MGAM GNB1 ANXA4 NUP88 ARHGEF3 GJC1 GLUD1 DFFA LIMK2 DCX APLP1 DPP4 ISG20 POLA2 NUP107 CD28 GNPNAT1 ARPC1A PYY CUL3 ITLN1 CCNG1 HTATSF1 CRIPTO HSD17B1 INPP4B CDH2 CLCNKA AGXT IP6K2 GPR3 HSD17B14 EIF4A1 EEF1A1 CASP7 PDE3B BUB1 PTN GLRB ASNS APOA2 ZYX PAQR5 PPARD XRN2 KCNA10 NOP56 HLA-DRA SHC2 SMAD1 PDCD4 SLC6A1 PDHB CCNA2 ZFYVE9 BBC3 ALAS2 SMARCA5 MID1IP1 RPS6KB1 ATP2B4 EIF2B2 ATP5PF EGFL6 PLPP1 EVPL CDKN2A B4GALT3 BICD1 HTRA1 CLDN14 TRPV4 EIF4B PCLO ATP2C1 INHBA PDHA1 BEST1 CDO1 NUP62 PIK3CA AP3D1 CACNA1F ELK1 RTN4 HIF1A LATS1 EXT1 ATP2A2 TRPC3 ICAM2 GLI3 JAG1 MED16 CCL3L3 DGKI PIK3R1 H2AC14 CDKN2C CAMK4 CALCOCO1 MCM3 ST3GAL1 NUP58 GRIK1 TLR3 HLA-E PGLYRP1 SMPD1 WWTR1 ST6GALNAC3 OIP5 EEA1 PIGU NRXN3 SULT1B1 IRAK3 PRKCZ EPAS1 MDFI ARHGEF2 ARSH SLC35B2 IRF4 PSMD8 ONECUT1 FGD2 CDK9 PSMB8 SLC22A4 ENKD1 SPG21 ENO2 GLA B4GALNT1 SLC9A6 CYP39A1 PPP1R9B CACNG4 PRKAR1B ACVR1B KCNA4 RFC1 ERBB3 GP9 PAIP2B CSNK1G2 GRIA1 BTRC BCL2L2 ADRM1 MAP3K11 GLYAT C5 ERP29 HTT CSNK1D RNF144B ADAM8 NSD3 COL28A1 LTBP2 GSTM5 TLR2 APAF1 EXOSC1 KPNA4 HGFAC MAP2K2 MAP3K5 ADAM2 UGGT1 FYB1 CYP26C1 PIGZ HEXIM2 MAP3K6 DUSP16 CHRM3 NEDD4L ADRA2B PRKCB CHRNA2 WRN ASGR2 MYL3 NFAM1 FTCD TREH ARHGDIA HNRNPA1 LDLRAP1 GNAT2 PPP3CB PSMC5 EIF3B PICALM PIK3C2A VDAC1 UPP2 AMOT GLI2 H2BC13 CENPC COL12A1 SMG5 POLR3D MED7 TAF1B INSR SUPT16H PIGF NFAT5 PTK2B VEGFD PSMC2 ATG4C PIGH PSMA4 FGF14 CD59 ROBO3 PSEN2 RDH12 GYS2 CCL4 NELFA HSD3B2 CLDN16 MAPK3 ORC3 UNC119 NUP35 GGCX BACE2 TONSL TMPRSS3 LDLR SLC25A15 UGT1A10 PATJ

Column: 41598_2018_25357_MOESM4_ESM.xlsx-Pathway_database-Unnamed_25
Caption: we queried the induced DE genes in the MSigDB database32. Nine of the top 1**5**  Supplementary table 5
Genes (1137): HSPA13 NAT8 USP18 KPNA5 LTA TLE5 TAOK3 NUP62 MRPL55 AFAP1L2 BCL3 MYL7 CD276 RANBP2 ARSA PRPF8 PLA2G4B FH ECE2 CDH1 GPX1 COL28A1 LRP2 NEB CHRNB4 NCF2 VWC2 AGA NARS2 TRIP6 ERBB4 NEK6 ESR2 BAD MAP3K5 CD209 PRKCA TMED10 BMP4 KCNJ16 VDAC2 ANGPTL4 HBEGF NFAT5 APPBP2 YARS1 UBE2N FZD8 ATP5F1A PSMB9 MUC2 PIK3C2A CACNB2 ONECUT3 PSMA8 ICAM3 EXOSC2 ANXA5 COL2A1 DAG1 CCL2 TSC1 IPO7 PICK1 STAT5B GCLM H2BC1 CDKN2A LRIT1 GRIN2D PAK1 SLC7A2 SMURF1 ALG6 CARM1 ASAH2 NR2F6 PIK3R6 TAF1A COX5A USP33 MEF2C NFE2 UPF1 MOCOS APBB2 DGUOK CNTROB AVPR1A CETP CDKN2B AP2B1 PTPRC RPN1 TRADD ENO1 IRAK4 GABRR1 MAP3K20 BAIAP2 SLC25A22 RPS6KA2 PMPCA POR SMC1A MSMO1 EHD2 TGIF1 LIG1 PMAIP1 CGA KCNJ6 SNAPC5 CTLA4 ROCK1 PRM2 PSMA5 CTSL BNIP2 CD40LG ARID1A AVPR2 RPA1 CDK9 KIF5B GNLY PPP1CA TST NMB F2R NECAP2 ECT2 COL6A1 AURKC DGKD CDC42 ATG4D CHD4 STUB1 HSD17B6 ST3GAL4 PRKACG RIPK3 CYP4A11 DEGS1 RASSF9 YIF1A GGT6 COG1 CACNA1G HTATIP2 NUP50 SOCS3 ATP2B1 TBX5 DOLK GNG12 PIGK SNW1 CIDEA C8A NDE1 ADORA2A KATNA1 DLAT SPINK5 PIGG HLA-E ENPP7 UGT1A3 NT5C ANXA1 TRPC6 POLH TRAF6 GPR17 ATF7IP FPR1 ANLN DEFB112 SMG1 LMNB1 CETN1 FGD6 IGHMBP2 CAMKK2 CFD HMGB1 ARHGEF10L ATF7 NPHP1 IFNA2 ANOS1 NLRP3 UQCRH SRF GNB2 RNF19A GRIA2 GPX4 FLNA CUL4A CHP2 BMX PML TAB1 GSTK1 TIRAP ARSJ FGF8 PLA2G4A HGF EFNB3 CDK4 NR4A1 ORC2 ACADS PFN1 CCL5 SPARC SLC7A11 BNIPL ATF6 PSMA4 FGD3 FGF16 CPSF1 SIT1 RASA2 NME1-NME2 NUP42 ERP44 MLYCD PRKCB NRAP BCS1L CR1 DDB2 MRPS35 KCNG3 MAPK1 SAG CCKBR NBN OGDH MYEF2 PSMB7 CREB3L2 FGFR4 ALDH1B1 RAB35 KLK2 ATG4A DLG1 RHOT2 TAF5 SMAD2 METAP2 TGM3 FADD PIK3R2 TIMM50 NUP85 GRB2 PLA2G4D NOD2 EIF3I TLK1 AVPR1B E2F4 RPP40 NFATC2 SSBP1 TNRC6B ADRM1 EIF4H HTRA2 AMFR DIS3 GCLC HNRNPA1 NMT1 RPP38 LATS2 KDR FAU DFFB CASP9 TAF6L EGF ARL2 CDH13 CACNA1A DRD4 FGF23 PPP6C MAPK12 SLC22A12 ACVR1B ALOX15B H2AC14 FER PRKAA2 INHBA THRB SLC22A7 CDKN2D CLDN17 SF3A3 GNA15 COLQ PIGB CDC123 INTS8 EP300 LGALS13 STAB1 PIF1 MAT1A CEP250 CACNB3 NOD1 NFATC3 RPS6KA5 PLA2G5 FASN GNA12 THPO QPRT SOCS1 HNRNPA2B1 CHRNB1 RPTOR BABAM2 GNAO1 TNFSF15 IFNA6 SLC11A1 CFTR ARL4D AIFM3 BORCS8-MEF2B GNG4 GRM6 LONP2 KRT1 HPS4 MED17 NID2 SP100 PODXL2 NPM2 EIF3G TGFB1I1 KLK8 IKBKG JAK3 ABCD1 KCNMB4 FLVCR1 GNAS BIRC5 IL2 H2BC13 FGF4 RNF217 AIMP1 SPHK1 IL31RA CCR2 TALDO1 ADIPOR1 PTEN CHRNA4 STIM1 IL1R1 SOX9 KCNH2 SOX15 TM7SF2 CCL16 IFITM1 CSNK2B ERCC2 BCL2L10 PIGY SOCS6 HTR1E HADH POFUT3 APOA2 SLC6A11 RAE1 TTN AQP7 GUCY1B1 PARD3 ATP6V1F GMPS BCKDHA EIF3A AP1M2 NFKB1 CYP19A1 GSK3B KLB AZU1 PGK1 CARD8 NRP2 MAPK8 HLA-DRB1 CDC27 COG2 MYL4 EPB41 PCBP4 RAC1 NMI SLC9A7 CENPM CD164 PFKFB3 PLCG1 SEPHS2 PCLO POLE MDM2 VEGFA CD4 ADAM23 CSNK1E LDHC SEC13 IL12A SNRNP200 KCNA5 PI4KB ECHS1 MDM4 SAFB BDKRB2 EIF3C PPP2CB GOLT1B PARVG ELK1 ICA1 ASIC3 RBL2 ERCC4 YWHAQ ATG4B CHRM4 ATP5PO HLA-DQB1 PIK3CB GLIS3 ARHGEF9 NHERF4 ASIP MAP1S GML CCL21 CA12 HLA-G SERPINB12 SET POLR2F NDST1 RACGAP1 PSMC1 PIK3R3 RHOB TRPC4 KCNA3 PAX5 CHPF BPTF TLR9 KCNJ14 BRSK1 CYP1B1 SAE1 CDK13 MARK1 FLNB BCL2 FOXP3 SMPD2 CCNK FLT1 CD24 IHH MAPK11 TLE1 FGD1 CASR GRIK2 CNGA3 SIRT2 EVPL SLC1A6 CHIT1 MXI1 FXYD2 CELA3B MED12 BSN ADRB1 PPARD POLE2 VDAC3 TK1 NEO1 NCOA6 ATP7A PPARA ARPC4 POLD3 TUBB3 SMARCE1 GJC2 DYNC1I1 NCK1 HSP90B1 RUVBL1 CACNA1H PARD6A POLR3F LDLR IL6ST CCNA2 MAP3K12 ARG2 SPR PSMA2 NDUFA6 THY1 ACAT1 NOS1 MT-ND2 MYH9 SMG6 PAQR7 PIGS CREB1 TCF7L1 MAPK13 GAS7 SPIRE1 P2RX2 POLR2G BLMH CDC23 RIPK1 SDC4 SVIL SIRT1 IFNA21 BUB1 MAGED1 AMTN CYTH2 IDO1 GABARAP DNMT3A RAD51 RFC2 MYOZ1 DDX25 CCND3 CUL1 EDNRB NDUFB6 POLD2 NUCLEOLIN SULT1E1 MAD2L1 ACVRL1 XRCC5 ST8SIA4 COL9A1 CD3E CEBPA NDST4 NECTIN1 EREG HSD3B1 PAIP2B NUP98 GRM5 PSMD14 ZWILCH PIGZ PCDHB3 CACNG5 IFNB1 NCKIPSD XRCC6 CDKN1B LSM1 RUNX2 PDE4A ATP2A2 GCNT1 H2BC9 PTPN2 MNAT1 PDSS1 TPM2 CTSH FGF6 PGS1 CLASP1 NFS1 APOE GNPAT BCAT1 ARAP3 PKLR ATP6V1G3 SSPN PRKAR2A P4HB CYP3A4 EIF4EBP1 LYZ CA3 RTKN NFYA ATP7B PSMA6 TACC2 PEMT CREB5 B4GALT1 ESPL1 TGFB2 HNRNPA0 GLUD2 TPM4 DYRK1B VIM MDFI HIF1A CYCS GNGT1 SRPRB ATP2A3 GRSF1 SGPP1 ASB9 PSMB5 H2BC3 NCAM1 PSMC3 SLA2 RAD54L CLDN9 PPP3CC RAP1A GLMN PGM1 CRTC1 HNF4A DNAJC3 FGF7 FANCB ACVR1 CYP27A1 NUP93 FCN3 POLR2H UPP2 CHST14 ST6GALNAC4 SLC5A3 ARHGAP31 FOSB VTI1B H2BC14 ALDH9A1 CCNE2 ROBO1 ERCC3 B3GALT2 TAF1C PIK3R1 GNG5 COL4A3 ITPR3 STX6 OXCT1 HNRNPC PPP2CA PPT1 LAT CCL8 POLR2C CALM1 BET1 IFNLR1 AMOT CHMP5 CCNA1 ST3GAL2 GTF3C2 GAK KCNC1 UGT2B17 SLC38A3 STS CDH8 CASP8 IKBKB GTF2E1 PDIA3 PDHA2 RYR3 FUT8 COL5A1 H4C1 CUX1 B3GNT3 ARNT2 EIF4B AVEN ICOSLG SLC13A4 SYCP3 CENPH MAP2K1 CAMK2G CLN6 UGT2B4 TLN1 SLC6A5 SLC4A11 GRHPR CD46 BMP6 LGALS9 UBE2V1 HIRIP3 CASK NSD3 CBLB ARHGAP5 CSPG4 LYN APEX1 CALR ERBIN DPYSL2 BDNF MAP2K3 NF1 TP73 SRD5A2 ENO3 PSMA3 KIF1A HPSE BTK PRKAR2B ARFGAP3 CLDN19 INHBB PLG CEP57 SLN SH3KBP1 AIPL1 SLC7A5 PSEN2 MAP2K2 SOS1 TGS1 TNNT2 ATF5 CDC42EP2 RASGRP4 SLC1A7 DUSP2 PDPK1 TAF4 ARHGEF11 CDK7 ATP6V0A4 POLR3K ARID4A PPP2R1A CDK1 DDX54 RSF1 IFNA4 NTNG1 GALNT8 ZAP70 SNAPIN GALR1 RUSC1 ERCC6 MLST8 TFDP1 HDAC2 FGFR3 ATP2A1 EIF2B3 TNNI3 CDY2B UBE2C NLRC3 PLA2G2E CCL4 COX6C PXN SLIT2 EDN2 IBSP APBB1 TRAF2 PAM DPYSL3 COL18A1 PPARGC1A SRI MAP3K13 RPL29 EXT2 MT-ND1 RHOH IFNA17 CCR5 KIF25 PITPNM3 TBX3 TAF1L CAV1 TSSK4 PSAP ALAS2 C3AR1 H1-0 SLC44A1 PSENEN BCKDHB PIPOX CD7 EXOSC1 RNF135 ERCC1 INPP5A HEXIM2 MAPK10 SRSF11 BRD7 GSTO1 PSMB4 CDH23 CACNB4 ASNS MAP3K10 GAMT SHC3 MTOR DEFB123 CCL17 ATP1A3 CDKN1A IL20 C5AR1 ASH2L DUSP6 CLDN15 GRIN2C FBXO2 GJA1 SLBP YAP1 CDK2 F5 SLC27A5 CACNG7 AGT NEBL HDAC4 CDC42BPG AK3 CIRSR AMPD3 CCL7 ADAM9 PPIA MAOB PPP2R2A AKR7A2 NDUFS1 CCP110 BNIP3L MED4 EPS8 H3-3B HNRNPA1L2 NSF JAG2 AMPH KCNJ15 PPP1R12B NCF4 CENPT CCL20 PRKG1 KCNA2 BRAF DRD1 HTRA1 DOP1B PCMT1 EIF2B4 UBE2E1 APP RPL27 KRAS RPS6KB1 TREH FABP5 DGKG ATP2C1 UBR3 IFI16 PGR EIF5A HLA-DRB5 PRKAR1B HLA-DRB4 FYN HGD CLDN11 EIF4A2 FZR1 GNAZ MARS2 ACTR1B USP1 GTF2H1 CASP7 MYLIP UCHL5 AGPAT1 NMUR2 CDH3 DLX2 ABCC11 AFF4 IL7R MEP1A AQP6 HSD17B12 ARG1 NR3C1 LMAN2L HTR1B PIGV PIGX MAMLD1 TEX35 CARD10 VANGL2 CDSN MAP3K9 VPS37D ASH1L LTB B4GALNT2 ANXA4 NFATC1 ACLY CXCL8 MALT1 HEXA SRC COX5B RALA ARL4A CD80 MAP3K7 EIF4E SCNN1G TLR6 NR3C2 B4GALT4 TRPV6 CLCNKB CAP1 GLRB B4GALT7 DERL2 CHUK APOC3 PF4V1 RPL15 MAPK15 INHA SUPT4H1 KAT6A PRMT8 PLA2G3 CACNB1 ELL3 CDC45 ARID5B CTSA FRS2 PAK2 HLA-DRB3 CXCR2 CACNG2 MTMR7 LATS1 COL13A1 PRPS1 NUP133 KCNJ5 BCL2L2 CNR1 SSTR1 CKAP5 GPAM ARF6 POLQ EGFR RELA ATP5IF1 DECR2 KAT2A ARRB2 CALM3 ATP4B SLCO1B1 PIK3C2B AKR1C3 LMNA MAN1B1 CBL OR10H3 CYP2C9 DRD2 LDHAL6B GNAQ GMFG GP1BA MAFB CYP2E1 ALDH3A2 POLR2I STAM2 PLPP3 PALS1 CYSLTR2 SPINT1 CHRNA3 DGKQ MED1 PLA2G10 ADRB2 E2F1 SLC25A1 TF KHDRBS1 CLDN22 CROT ELMO1 PSMB8 FOXL2 ERLIN2 NPPA FAH MYO6 SCARA3 HCST HNRNPUL1 CSNK1D CYP3A5 ABCG2 CDA IL15RA BCL10 MYL6B APOA1 C6 P2RY11 OGN TNF COL6A2 ATP2B2 SPTLC1 AKTIP RETSAT FGD4 CAPNS1 LRPAP1 RAB3GAP1 PRKAR1A HLA-DOB ALG5 EDEM1 FTH1 APOA5 BIN1 HDAC9 EEF2K RPL23A NDUFS7 MCM4 GNGT2 PSMB6 ESPN NUP37 ARSI ORC4 MAFA DNM3 CD28 GUCY2D TPMT DHX9 IL4 CCNO GRB10 IL12B ETV7 SLC67A1 PDE6B BRF1 TRIM25

Column: 41598_2018_25357_MOESM4_ESM.xlsx-Pathway_database-Unnamed_26
Caption: we queried the induced DE genes in the MSigDB database32. Nine of the top 1**5**  Supplementary table 5
Genes (1109): FGF10 GNG7 ARG1 GLI3 ACVR1C BAG1 DARS1 TST IL9R PSMB7 NDC1 MBD4 MAN1C1 DGAT2 FUT2 SLCO1A2 SART1 PIGC CALML3 PLA2G3 CDC45 PMAIP1 APOC2 ADRM1 PDIA3 EXOSC1 WFDC12 ATP6V0B RCC1 ARL4C NPM2 PSAT1 BMP7 OPTC MRPS10 VAMP3 DCN FGFR4 PGM2 OR10H4 DMBX1 BMF IFNA21 RPL27A CCNA2 ALAS1 AMPH TWIST2 NF2 ATF1 GMDS CD55 DSN1 RHOC ESPN KCNA3 PRSS1 LY96 EGFR POLR2I HLA-DRA EREG CDK10 RANBP2 ATRN KRAS PDGFA ATP6V1G1 BNIP3 SGSM3 PEX1 CCL18 IFNA2 VDAC3 CTSV MAPK14 BRD8 PML CYP4A11 MAPK9 PIK3CA MAPK3 NUP54 KAT6B DAXX BCAR1 PIGY CDKN2C CYCS TKT GNB3 INTS11 ARL2BP SLC8A1 MARK2 PARP1 ITLN1 NOS2 ADRB2 PSMC2 LASP1 CCL21 AZU1 WIF1 CTCF CD8A PRNP RASSF9 HLA-G GSTO2 CCNH RCE1 TNFSF12 NPHS1 RANGAP1 PEMT SLC2A4 TAF5 MED23 POLR2A BRS3 PI4K2A GLUL DAGLA H2AC4 AGER MNAT1 AKR1C1 RRAGA RPS6KA3 HTR1D NUCLEOLIN SLC25A11 SEH1L GLMN HNRNPR DHRS4 CD81 MAP3K11 CRP DHODH APOA1 AGPAT2 EXOC7 CDH4 GJD2 PSMA5 C1GALT1 B3GALT4 ORC5 AMHR2 ARFGEF2 HLA-A EIF3D POM121 RPP40 SLC7A5 ASIP ATG4C EZR PAK2 MAP2K4 AKTIP E4F1 TFRC ANXA5 LTK GSPT1 HELLS BCL6 PRKAR1B SIKE1 FOXD3 CACNA1C C4BPB ATXN10 H2BC14 PEG10 VCAN TPD52 MFNG AOC2 DCBLD2 BGN COL4A2 PGM3 CASP9 GPHRA BCL2L2 PIP4K2A ABCD2 CD28 RALB SUCLG1 ERCC6 ARCN1 MYLK DUSP7 SLC6A6 CCL17 LYN HTRA2 SERPINA5 CIB1 MYF5 BRSK1 ETNK1 CYTH3 H2BC15 PCDHB4 NUP153 FBXO22 DOLPP1 CDKN2B EIF3H LAMB1 EIF3C IQGAP1 DAZ1 CENPE DZIP3 SLC20A1 GSS ARRB1 CIDEA CYP2F1 HNRNPC SMC2 PSMB5 ATP6V1B1 TSPO HMGA1 TNF FGF7 FGF17 SIRT4 MAN1A1 ST3GAL6 LIF PICK1 H4C2 CD4 ASIC4 MYLIP MCCC2 NUP85 WASF2 POSTN RABEPK UBE2N CHFR PRCP PPP3CA FTH1 NFATC1 KIF1B HEXIM1 BUB1B PIGZ OPHN1 VASP KAT2B NUP88 CRK TRAF6 ALG8 ARIH1 GNG13 SLA2 CTSK SMG7 ALDH5A1 PLSCR1 MEF2C SLC6A12 CRH NR3C1 SPHK1 TAOK3 ATG7 SUMF1 ACVRL1 CDKN2AIP THRAP3 GSTM1 STT3A SNCAIP IFNL1 CHRM5 IL10 AQP8 HSD17B2 CUL1 CDYL PLPP2 HPD HADHA AFTPH TRPC5 RAD51B GTF3C4 PRKN NUP107 EPB41L4B TNNT2 EIF4E CLASP1 BACE2 HSD3B2 DRD2 BET1L NFATC4 ARFRP1 ATF7IP FOXP3 NARS1 TBCC COL9A2 PTPRC HLA-F CHRNA7 SIAH1 PDE4B ATG4A KCNG4 TNFRSF8 NUFIP1 FADD HEXB ALDH3A2 MAPK1 CALCA FAAH FOXC1 UPF1 SLC5A6 APOE PIGH AFF2 SULT2B1 AVPR1B IKBKB BLNK CASP3 BAX CASR TK2 SULT1A4 E2F2 DGKZ SYK PTPA NUP58 SENP7 SLC38A4 IL7R ATG4B GATM RPS6KA1 HNRNPD PPARGC1A CDC42EP5 ST6GALNAC6 CYP3A43 ATP4A COL2A1 BAK1 ELK1 CDC42 SRC TYMP METTL2B PLA2G4A TLN1 DYNC1I2 ZAP70 SLC7A2 NFKBIA ATP5F1B RPL24 MCM5 IL12B LARGE1 DUSP22 POLE2 DCTN1 CAMK1 CLDN16 DLD CTBP1 ERGIC1 TNRC6C GAA MAP2K2 POLR3G RALBP1 H2BC1 PSMB9 SCG5 ZWINT SF3B1 ICAM1 SLC27A4 CREBZF TCF7L2 ADCY3 CACNA1A SLC2A2 EIF3J HVCN1 NDUFS8 PPP2CA NOP56 MED1 TCP1 PIK3CD MAST2 ERLIN1 SLC4A2 PPP2R2A P2RX3 HNRNPA3 KCNJ2 KL CCR2 PSMA7 SF3B2 EIF2B5 SLC25A10 AKAP11 NFATC3 ATP2B3 ASL FBXO5 XYLT1 COG2 DEFB124 CAPN15 CFP SLC25A1 GRM8 FN1 ERCC4 HTATIP2 CHRNA4 NMNAT1 HIF1A RAG1 GRK2 PIGT HOMER1 CD36 BRSK2 INHBA SRGN MPI KCNH3 ABRA PGR AQP7 KLF10 GTF2E2 STAT1 CDC25B EXOSC3 ACHE CPNE1 SET SMC1A RAP1B FUT8 GSTA1 KLK1 CHMP6 CCS SST PRDX3 EHHADH PARD6A TUBB4A PTHLH TERF2 ALG6 MXI1 BMP1 PSMB6 BCKDHB CACNG6 TMPRSS3 KCNIP2 COL6A2 DEAF1 NUTF2 IFI16 ACTR2 IRF4 ARL1 RAB22A TAS1R1 OMD UGT2B7 SCO1 TLR4 MKKS ACADSB XRCC6 RFC3 SPG21 HHIP SRSF2 NFATC2 ICAM4 CHRNE DRD5 SGCA UBA52 PLA2G15 GABRR2 MRPL11 ARHGAP35 GANAB EEA1 MAP2K3 PGLYRP1 CHRNA1 POLA1 NRP1 STUB1 ADAM29 CDKN1A GBP1 POLD4 CBL NFYB TNP1 PIK3C2A STK11 TLK2 APRT GRB2 CCDC6 HPSE2 STAMBP PTPN21 HLA-DRB3 GALNT9 ANG DLC1 NME2 PTPN6 IVL AFF4 MME IKBKG INTS9 IFNA7 YKT6 CACNB4 ATP6V1H IFNA4 ALG1 KCNJ15 FLT1 SMARCB1 CCND1 CHPF2 E2F3 CDK9 BCS1L RBM8A SRPK2 IRS1 LRP2 FZD9 PLTP GHRL HNRNPAB BMP4 COL6A3 CRIPTO CNGB1 DLGAP5 VPS4A ERBB2 PTK2 TGFB1 GCNT2 AGA PDHB HSPA13 KCNA4 RPS13 MIA3 EDEM1 KCNJ6 MALT1 NPEPPS CCL22 DLG1 NLRP3 CUL5 RPN2 PRKAB1 SRD5A3 GRIK3 POLR1C CASP8AP2 PRG3 SPTBN4 B4GALT1 UBE2D1 CHST15 NOTCH1 IL7 EXOSC10 CD86 SPINT2 ABCC12 SH2B2 NSD3 NDUFS1 IFNA5 ORC3 IGF2R GRIN1 COX6A1 NAXE NUP43 ARPC5 SMAD5 HIP1R POLR2H RELA TGFB1I1 APAF1 NOS1 HLA-DRB5 NTNG2 AKR7A3 FKBP4 GNAZ SIGIRR TPM1 NDUFA1 ALOX12 SOCS5 CIAO1 PRKG2 POU2F1 PRKACA PNMT APPBP2 FOS FGD5 CREBBP PSMA1 HS3ST5 CCL20 KCNA6 AP2M1 VHL POLR2D RIMS1 ALDH2 SGPP2 ITCH CDK2 NDUFB4 MEP1B SULT1A2 SERPINB3 HYAL2 PPP2R1B EP300 ACVR1B NR0B1 GOLT1B CKAP5 PRLHR MAP3K6 LMAN1 CCNA1 BAIAP2 E2F5 GET3 CYP27B1 CHRNB3 CACNB3 CDKN1B SNRPB CFI FABP5 MDH2 CACNG3 CDA CFLAR CREB1 TP53 POLB GNGT2 PPP2R1A AP1S1 ERCC2 INHBB BST1 TAF1C CHUK EZH2 PCSK9 FGF3 NCOA6 POLD3 ERN1 PDSS2 MT-ATP6 COG3 STIM1 H1-1 COL19A1 PIP5K1A NPPB ITGA2 BCKDHA OPRM1 PIK3C2G KIF5B PKD1 DEFB113 IL3RA TBP UGT2B28 HDAC5 SEC23A PDPK1 GK FARS2 BSCL2 CENPI CDK5 ARSK KPNA1 SERPINB13 PER1 ME1 NOCT CCNT1 MATR3 EIF1 NMUR2 NHERF4 RPS6KA6 CLDN2 NECTIN2 TGIF2 OR10A2 EIF4A3 ATP2B1 CAPZA1 ARID5A BOLL SRD5A2 PSMA3 GTF3C3 COL4A4 SULT1B1 PTEN CUL2 COX17 TOP3A CDSN DOCK2 TLR8 KIF2C IL17F CROCC AKR1C4 B3GNT4 CACNG1 CD276 SHC1 STEAP2 MYL6 METAP2 PRKACB NRTN PLAUR SLC38A3 ARF6 NDST2 SURF1 F8 PLA2G4E GNAI1 ANXA1 PARD3 MED13L NTN3 CYP7A1 RNF11 CPSF6 SOS1 TRPC7 B4GALT7 B4GALT5 C5AR1 BCL3 RPL17 PARS2 FGD2 COX15 IFNG FGF9 SELP PLA2G5 PRKCB FGF6 IL5 COMMD7 GALR2 NCBP1 GBF1 SMAD3 LCK EIF2B4 PSMC4 BCL2 SSTR2 CCR6 PLA2G6 HTR1F CSNK1E GTF2H2 NOD2 CDK1 COL5A2 PARD6B ARPP19 PLPP3 CARD8 ADIPOR2 MMP9 IFI44 AVEN ATP7A PSMB1 PDIA5 TTN SLC7A8 RPA2 GNG5 MAP4K1 ERCC3 PRKAR1A LEF1 SPARC SRF POLR2G MAPK13 BECN1 GGT7 LDLRAP1 ACOT8 CACNA1H RAC2 CYSLTR1 FGFR1 CACNA1B CEP57 TRMT11 LATS2 C7 SMG5 PSMA4 ATOH1 SUPT5H DEGS1 IL4R YWHAH MAPK8 RIGI GABPA CD47 USF1 ERF FANCC RPS27A MAT2A HRAS SMG1 SATB1 PPP2CB UHMK1 SLC22A2 COL3A1 CCL7 APOA4 MYO1E APOA2 TRAF2 GRPR SLC7A4 HUS1 MEF2D FGD1 GCLM CACNG8 GRIN2D COX5B AKAP8 CD33 KCNC3 ARHGEF12 VDR SLC44A2 DRD3 IRF3 PAX6 CHRNA6 BCL10 TAF4B FAS E2F1 FGF8 ALAS2 CKLF CENPN IL18 CDC6 ANXA4 EGF CCKAR EPAS1 CCL8 EIF3B ELP1 CASP1 CAP1 NT5C GPAT2 FFAR1 PSMB8 EPO NR1H4 DFFA CYP1A2 NDUFA13 FH PNLIP ZBTB32 GRB14 MAPK11 ASAP1 TFDP1 CDKN2D ASAH2B KGD4 GP1BA CALM2 CEP63 GCNT3 NCK2 PSMA6 DGCR8 SPIRE2 STX7 PEBP1 REC8 NTRK1 INPP5B LDHB VCL UGT1A4 CLASP2 IL1R2 PRKAR2A KLK8 CHST1 ARSB RICTOR B4GALT2 TPM3 NCKIPSD CLDN18 SPTAN1 CD24 GTF2H1 ATP5IF1 HDAC3 CA4 MON2 ATP2A3 ERAP1 COX7A2L BRCA1 CDH9 NEU3 ARSJ LSM4 IFNW1 CARD9 GRHPR CDC16 OGDHL PIK3R3 PLCB1 ATF7 PDCD1 CDK6 ARID4A PFKFB4 FGD4 CA2 NDUFS4 ADRB3 PRKAR2B PRL MAPT EIF5 BRAF CLDN23 ATF6 NR4A1 CCL5 GNA13 RAB3A CCL19 MOCS2 ACTR1A BCCIP PIGO RSF1 MED7 UXT MDFI DGKH LPCAT1 CD40 ATP2A2 COL11A1 XPO1 UBTF ST3GAL3 GP9 PSMC1 TAB2 KCNJ3 MT-ND3 CFL1 SPRR2D NT5C1A FARP2 SPACA3 WWP2 BCKDK CYP3A4 CNR2 KHSRP PPT1 CCL2 FLT3 MAP3K7 HLA-DRB4 NF1 ANKH NEXN EPHA1 PYGB ATP7B CYP46A1 GNAQ PLA2G4C RUVBL2 PAFAH1B1 POLR2J KCNJ9 KPNB1 CYP21A2 IL22RA2 KAT7 XRN2 CLDN12 H6PD CCKBR SLC1A7 APH1A SAE1 CDT1 GNB1 UMOD RASAL1 MAP3K13 RPS19 NEBL AVPR2 TRPC1 CACNB2 MTOR DNAJB11 CREB3L3 ALS2 PELI1 SLCO1B3 KAT2A EIF4G1 RHOA FTL BMAL1 H2BC3 CYP2J2
